Gene lists read by software from the paper's tables and supplementary files (Rummagene). Names were converted to human gene symbols, whatever the organism studied; row order is not kept.

Genes (308): CD34, DGKG, ABCB1, NAV2, AFF3, SYK, ENOX1, RYR2, KAZN, MMRN1, CCBE1, CLMN, PLEKHH2, PLCXD3, SGCD, MYO5C, CYP17A1, AEBP1, SIGLEC1, INPP4B, TRABD2A, FST, CMTM8, TFPI, FRMPD4, COL6A3, FLT1, COL3A1, SMAD1, BICC1, UNC13C, CRHBP, DOCK2, RNF152, COL15A1, COL1A2, CDH13, TGFBI, ANGPT2, SLC9A9, CCL21, ANO2, C6orf141, GOLGA8A, PALMD, SLC8A1, KLHDC8A, PLCB1, RMDN2, RASGRF2, GUCY1A2, MAP3K15, RGS2, NPC1, TBXAS1, BMPR1B, MPPED2, ITGA4, SHANK3, TSPYL2, UBXN8, EPB41L4A, PRLR, PKHD1L1, MS4A6A, DSP, TBX2, NOSTRIN, ST6GAL1, ENPEP, LDLR, ITGA6, PPARG, HSP90AA1, EGFL7, FDX1, SNED1, SEMA3D, CTSB, ELN, ENPP2, MCAM, TSHZ2, SRGN, FYB1, SASH1, COL1A1, PTCH2, ITGA1, KLHL4, STON2, RCAN2, CLEC7A, INPP5D, ITGA9, FTH1, TTN, RERG, EFNA5, ADGRL4, CD83, SLC16A9, NPL, STAB1, SERPINE2, PRKAR2B, COLEC12, NEGR1, ZDHHC14, ABCC4, PPM1L, SDK1, TIMP3, MRC1, FSHR, IQGAP2, PREX2, MYO1F, COL4A2, IGFBP5, CYYR1, GRAMD1B, CACNA1C, GSTA1, TSPEAR, HMGCR, HSPH1, F13A1, CCDC102B, FDPS, ADGRF5, TANC2, KCNAB1, HHIP, SCN3A, MSR1, NTRK3, CHSY3, DCLK1, CD74, KCNIP1, EML5, TIAM1, PDE4D, NOTCH3, PDE3A, LGMN, DIAPH3, DLC1, EMP1, DHCR24, RP1, SEMA5B, PLA2R1, DENND5B, PRKG1, CSGALNACT1, A2M, NCAM1, KCNMA1, BAMBI, RBM47, PARM1, PTPRE, GUCY1A1, FDFT1, ULK4, PDE1A, GRIK1, CPEB4, TLL2, ALAS1, JAG1, HLA-DPB1, TTLL7, STXBP5L, FLI1, FLT4, ROBO1, DCC, EBF1, UNC5C, SAMSN1, SEMA3A, DOCK8, GPM6A, DYSF, IDI1, MAN1A1, NR4A1, DIPK2B, RGS5, SEMA5A, ZFHX3, MYH11, PTPRD, PRKCH, AFAP1L1, DACH1, STOM, HMGA2, TAFA2, TGFBR2, APBB1IP, SEMA3C, SMOC2, DNAH14, KALRN, ERMP1, MPP7, EEIG2, SCAP, LHFPL6, ACACA, TBX1, TGFBR3, CMYA5, SCARB1, TRPC1, TM4SF1, CHL1, ARHGAP15, HIP1, BNC2, MECOM, SYTL2, FRMD5, PLCB4, GSTA4, STOX2, TENM4, THSD7A, VAV3, LCP2, ADGRL3, RBFOX1, SYTL4, NR5A2, RASGRP3, STK17B, AOAH, SIPA1L1, SAT1, DNM3, LYVE1, SPHKAP, COL4A1, VCAN, RHOJ, PGM5, RASGEF1B, ARL15, HLA-DRA, EMCN, LMBR1L, CD36, VWF, COL16A1, PTPRB, RIMS2, RGS6, SLC44A5, ANK2, ANKRD44, ASTN2, LIFR, SAMHD1, STAR, GRB14, IL7, SPARCL1, MSMO1, NAMPT, GOLGA8B, STK32B, LINGO2, MT2A, SCN9A, LAMA2, ACOXL, HMGCS1, CYP11A1, SLIT3, MICAL2, TINAGL1, PTPRC, HLA-B, LDB2, CNTNAP2, LYN, ADAP2, PROX1, LTBP1, COL5A3, ACSM3, RELN, SLC2A13, GPC5, PIEZO2, HDAC9, DCN, PTPRM, DACH2, ATP8B4, ZNF431, EXOC6, SCN7A, STAB2
Column: 12967_2024_5898_MOESM2_ESM.xlsx-Table_S1-gene

Genes (49): DEPDC1, BUB1, ECT2, TPX2, NDC80, KNL1, MKI67, CDC25C, AURKB, GTSE1, TTK, UBE2C, DLGAP5, KIF14, CEP55, CENPK, NUSAP1, TOP2A, NCAPG, CKAP2L, ARHGAP11A, MELK, CDCA2, KIF23, KIF11, TROAP, HMMR, KIF4A, RACGAP1, CIT, BUB1B, ANLN, CDCA8, TICRR, CENPF, NEIL3, PBK, DEPDC1B, CDK1, NUF2, GAS2L3, POLQ, KIF18A, DIAPH3, KIF2C, CENPE, IQGAP3, HJURP, KIF18B
Column: 12967_2024_5898_MOESM2_ESM.xlsx-Table_S2-SC1

Genes (45): PTCH1, LAMB1, ATRNL1, DOK6, KCNIP4, FRMD3, PAG1, PTPRK, SMYD3, ARL15, EPHA6, UST, MAGI1, CSRNP3, PDE5A, ROBO2, ENC1, ADAMTS12, ADAMTS6, PCDH7, DLC1, KCNMA1, PPFIA2, LAMA4, GRIK2, TRPC6, SLCO3A1, PPP3CA, PTCH2, IRS1, NLGN1, BCAT1, NOVA1, SAMD5, GRM7, PBX1, GPC6, NALF1, RIMS1, NRP1, LAMC1, PRDM6, BTNL9, EPS8, LSAMP
Column: 12967_2024_5898_MOESM2_ESM.xlsx-Table_S2-SC2

Genes (43): ERC2, PDE3A, DPP4, ENOX1, ANXA1, CNTNAP3, PKP2, IL1RAPL1, ITGBL1, SOX6, COL14A1, NOS1AP, C1orf198, COL8A1, TAFA2, NEBL, AGBL4, ABCC9, HIVEP3, RYR2, NAV3, ITGA11, ARHGAP22, CCSER1, FRMD4A, FHOD3, SEMA3C, SLITRK5, NECAB1, SLC38A1, SULF1, MYRIP, UNC13C, ITGA1, STXBP5L, CACNA2D3, RAPGEF5, BDNF, DNAH6, MTSS1, PDZRN4, PRKG1, COL11A1
Column: 12967_2024_5898_MOESM2_ESM.xlsx-Table_S2-SC3

Genes (47): HMCN1, ATP1B3, HSPA8, HMGA2, SERPINH1, NALCN, PTGES3, DNAJB1, TRABD2A, HECW1, CEMIP, RUNX1, TMEM132C, CYCS, ID4, ZNF385B, CDHR1, KIF5C, HSPD1, UBE2S, UBC, ADARB2, BMPR1B, NR4A2, BHLHE40, TSEN34, DNAJA1, DCHS2, NR4A3, ROR1, THSD4, HSPH1, SLC4A4, ATF3, BCAS2, HSPB1, EIF4A3, HSPA1A, HSP90AA1, SAT1, HSP90AB1, RGS7, CASR, IGF2BP2, SGCD, GRID2, FRMD4B
Column: 12967_2024_5898_MOESM2_ESM.xlsx-Table_S2-SC4

Genes (44): ADGRF4, COL4A3, ARHGAP6, TMEM178B, OSMR, C1orf105, PDGFC, MLF1, SPOCK1, P3H2, NFATC2, ZNF385B, CRHBP, ARHGAP20, SYNE1, RASEF, RORA, KIAA1328, COL4A4, FAM9C, N4BP2L1, TGFBR3, SELP, FMO2, HLF, GRIP1, ITIH5, RUNDC3B, DLG2, CA4, CRADD, RIMS1, RDX, TMEM108, PGM5, TPD52L1, MCOLN3, PPP4R4, ADAMTS19, NAALADL2, ZNF704, HS3ST3A1, PTPRG, MAOA
Column: 12967_2024_5898_MOESM2_ESM.xlsx-Table_S2-BEC1

Genes (47): SRGAP1, MT-ND5, SPINK5, COL4A2, MT-CO1, KCNIP1, RASSF9, TNC, PDE7B, MT-ATP6, PCDH17, PDE4B, KIAA1549L, VWF, STARD4, NREP, PRAG1, MT-CO3, THBS1, CCN2, ANXA1, MT-CYB, MT-ND4, TMTC2, PLSCR4, FN1, DCC, PRICKLE1, VAV3, SAMD4A, ITGA6, SSH2, ADGRG6, NOX4, MTMR10, PRTG, MT-ND1, CCN1, APLN, PDE4D, APLNR, CRIM1, MT-ND2, LAMA4, ADAMTS18, ATP1B3, MT-CO2
Column: 12967_2024_5898_MOESM2_ESM.xlsx-Table_S2-BEC2

Genes (49): KNL1, KIF20B, TTK, DEPDC1, MELK, KIFC1, CKAP2L, MKI67, ASPM, PARPBP, C21orf58, KIF14, KIF15, BRIP1, DEPDC1B, CIT, BRCA2, NUF2, KIF18B, NUSAP1, CIP2A, CENPK, KIF4A, CENPE, TPX2, CCDC18, IQGAP3, CDK1, CENPI, KIF2C, ARHGAP11A, GTSE1, POLQ, CDCA2, NDC80, ANLN, TOP2A, KIF11, HJURP, BUB1B, HMMR, CENPF, NCAPG, DLGAP5, DIAPH3, KIF23, CEP55, PBK, BUB1
Column: 12967_2024_5898_MOESM2_ESM.xlsx-Table_S2-BEC3

Genes (46): ADAMTS16, TRPC4, GRIK2, NLGN1, TRPC6, MAMDC2, ANTXR1, PTPRD, FLRT2, MACROD2, RNF150, KIAA1958, GRM7, PPFIA2, RHOBTB3, DOK6, ABCA6, GREB1, UST, FOXP2, AFF3, CCBE1, ACSM3, PRDM6, GALNT17, KCNMA1, HS6ST2, ROBO2, CTNNA3, PPP2CB, ZEB2, ATRNL1, CNTNAP2, TSHZ2, NALF1, EPHA6, ANK3, BICD1, ADAMTS12, COL6A3, COL3A1, DCAF8L2, MITF, LSAMP, GPC6, DOCK10
Column: 12967_2024_5898_MOESM2_ESM.xlsx-Table_S2-BEC4

Genes (50): HSPA1A, EGR3, HSPD1, BTG2, RIGI, EVA1C, ACTB, PPP1R9A, SLC25A25, DNAJB1, TSPYL2, ELOVL5, HSP90AA1, SULF1, TIPARP, NAMPT, STOM, GADD45B, HSPB1, HSPH1, CDKN1A, INSIG1, NR4A3, SETBP1, TMEM132C, ETV3, ERBB4, CYP1B1, TIMP3, LMCD1, HSPA8, ACTG1, KLF4, PLEKHA7, RND3, RHOB, NR4A1, HSPA1B, ATF3, GRID2, BAG3, CCL2, NFKBIZ, TRIM5, HSP90AB1, ARID5A, PDLIM3, A2M, ITPKC, SOCS2
Column: 12967_2024_5898_MOESM2_ESM.xlsx-Table_S2-BEC5

Genes (49): RHBDL3, SGIP1, DKK2, FBLN5, TACR1, SLC45A4, IGFBP3, DLL4, PTGS2, SHROOM1, SOX5, FBLIM1, SULT1B1, THSD7A, MLLT3, GJA5, RNF144B, EFNB2, CXCL2, BMX, SRGN, ENPP2, ARL15, THSD4, CD9, GUCY1A1, TC2N, PDE3A, MCTP1, CFH, PCSK5, CGNL1, PIP5K1B, COBLL1, HEY2, SH3RF2, NAV3, MAST4, ROR1, NUDT4, FBLN2, NPR3, VEGFC, FBN1, SLC4A4, KCNN3, DGKI, STC1, CDH13
Column: 12967_2024_5898_MOESM2_ESM.xlsx-Table_S2-BEC6

Genes (48): PWWP3B, BICC1, EDIL3, MORF4L2, FHOD3, CMYA5, COL5A2, TRABD2A, EPS8, RYR2, PLCXD3, SCN7A, ABCA9, SGCD, SYNPO2, SMOC2, EML5, TENM4, NEGR1, TAFA2, DOCK5, CHL1, STK33, ANK2, PLA2G5, CPED1, PLEKHH2, ENOX1, PTPN13, LAMA2, C7, ABCA10, COL12A1, PID1, GREB1L, WIPF3, PGR, PDZRN3, KCNT2, COL1A1, COL1A2, UBXN8, DMD, TPM1, MAPK10, DENND5B, PDZRN4, CACNB2
Column: 12967_2024_5898_MOESM2_ESM.xlsx-Table_S2-BEC7

Genes (44): RBP7, DAPK2, PRDM1, IQGAP2, TSPAN13, ARAP3, PDGFD, SLC26A5, CHRM3, P4HA3, PLCL1, NCALD, GRB10, RNF220, GPRIN3, NETO2, KIAA1217, EDNRB, INSR, ST6GALNAC3, CHSY3, HBEGF, TMEM163, HECW2, PCDH9, IL16, BTNL9, KCNJ3, ANGPT2, IRAG2, P2RY8, SORBS2, TMEM233, GABRA2, KIF5C, GALNT15, CR1, RCAN2, SYCP2L, GALNT14, FGD4, RANBP17, MAN1A1, TMC1
Column: 12967_2024_5898_MOESM2_ESM.xlsx-Table_S2-BEC8

Genes (95): CXCL2, SULT1B1, JAG1, PCDH17, SHROOM1, NOS1AP, MLLT3, MRC1, ROR1, SEMA3G, SLC1A1, PDE7B, CGNL1, NAV3, PTPRB, TGFBR3, ARL15, DEPTOR, ITGA1, ABCB1, SYNE1, EGLN1, KCNN3, PCED1B, NOX4, NUDT4, PKP4, CD34, ST3GAL6, HDAC9, SH3RF3, THSD4, ADGRG6, FBLN5, ARGLU1, DLL4, COBLL1, CALCRL, TACR1, NIBAN1, ITGA6, VEGFC, DNM3, FBN1, CFH, ENTREP1, MTMR10, SLC4A4, LRP1B, FAM107A, RP1, VWF, MCTP1, PLCG2, NR5A2, HMCN2, TM4SF18, PIK3C2B, ETS1, DCC, NCOA7, SMAD1, DYSF, FMNL2, RNF144B, EFNB2, PDE3A, ITPR2, PCSK5, SOX5, EBF1, NOSTRIN, THSD7A, STC1, RASAL2, ITPR1, TMTC2, CLDN5, TM6SF1, VAV3, SRGN, LIMA1, ZNF385D, STOX2, SEMA6A, GUCY1A1, ARHGEF3, HES4, ARHGAP18, ZNF521, ADCY1, NEURL1B, SGIP1, GJA5, ENPP2
Column: 12967_2024_5898_MOESM2_ESM.xlsx-Table_S3-Unnamed_0

Paper: PMC11590508
